Paper: PMC9936689 (part 3 of 3)
Gene lists read by software from the paper's tables and supplementary files (Rummagene). Names were converted to human gene symbols, whatever the organism studied; row order is not kept.

Column: 40104_2022_811_MOESM3_ESM.xlsx-Oviduct_EVs-Unnamed_2
Genes (950): ARPC1A, CCDC93, EWSR1, LRRC34, IMPA1, ACTR1A, MCCC1, DNAJA4, MYDGF, FASN, KHDRBS1, JUP, GNAL, DKC1, ATP5F1D, KATNA1, AFMID, CTNNA1, ANXA5, NAPA, APLF, KRT33A, ERLIN1, MSN, CRMP1, ITGB1, MLIP, ATP2B2, KRT39, KIF21B, BPNT1, KRT32, HNRNPK, CAPNS1, DPCD, COMMD2, AK9, ACTC1, GNB1, CHD5, HMGB2, NUP210, ARFGEF1, MANF, LAMA2, IVD, ACADVL, MLEC, NME7, CAPG, ATP2A3, ATP5PB, DNAI1, KHDRBS3, IFT88, ESYT2, KRT73, CFAP70, MAOA, NOP56, HK2, CAV1, GNB2, ECHS1, GPI, DGKA, MTCH1, CAND2, ALDH1A1, PGK1, KRT14, LRIF1, CSE1L, HMGB1, AFM, ESYT1, EEA1, DNAJB1, EIF5A, AGR2, EHD1, KRT23, DCTN4, DNAH2, CFAP45, PAICS, CHCHD3, CFAP210, CSNK2B, HSPH1, GLUL, NPEPL1, GFAP, LIPI, NDUFB10, CHID1, DARS1, LAMB2, MYH9, CAD, LONP1, FAM181A, ITIH2, HNRNPUL1, CAND1, MAK, NAP1L1, HARS1, KIF5C, ACTB, NEFH, AHCY, CLTC, AKR1A1, GNA12, ACTBL2, FMO1, HSDL2, HNRNPU, ADIPOQ, HNRNPA0, FMO2, CAPZA1, KRT79, LRPAP1, GNAI2, ECI1, GUSB, KHSRP, ODAD2, ITIH4, CUL1, PARP6, LGALS3, CTNNB1, F13A1, GRHPR, CD109, ALB, ENDOD1, CTBP1, ADGB, COPS3, DSTN, ATP1A2, HOOK3, AP2M1, BUB3, ACLY, AHCYL2, PA2G4, COPB2, MAP7D3, ARF3, FBLN1, GNAI1, BMP2K, LONRF3, CNN1, FUS, FUBP1, ADD3, GNA13, FLRT3, G6PD, EEF1D, AFAP1L2, NARS1, NUP93, NDUFB6, CBR4, IDH2, CCT6A, GNAQ, NPM1, FLNA, DNAJA1, CEP135, GAN, DNAH3, IDH3A, COPA, MYO9A, KARS1, COTL1, CFAP58, OSMR, MYH11, HPX, NAGA, LYRM1, DLG1, CLIC2, HSPA5, AFP, CAPN2, PDCD6IP, AP1B1, HSP90B1, ATP5F1C, GSR, GSN, CLIP4, KRT27, CAST, CHD3, ALDH18A1, ACADSB, HSD17B10, GMPPA, H3-3A, ERGIC1, LIN7C, NUDC, EMD, CD9, KIAA1217, CALU, DCTN2, GLUD1, LRGUK, OGDH, ENO1, HAGH, AP3S1, LRRC23, MYOF, HMGN1, CRELD2, EIF3I, KIF3A, NCLN, KHDRBS2, KNTC1, CCT5, ALPL, AIMP2, ALDH4A1, KPNB1, LCK, EIF3E, ADD1, OAT, KRT16, A2ML1, PABPC1L, IFT22, ACAT1, NDUFA13, ERLIN2, ATP12A, GNE, ARPC4, GALM, GAPDHS, NID2, NPTN, PGRMC2, CAPNS2, HACD3, MPDU1, NAP1L4, ITGB3, ALDH16A1, IFT80, HSPA8, CDK5RAP3, IFT172, LRRC45, KRT78, EPS8L1, GPM6A, ODAD1, PCED1A, BLMH, ACAD8, DYNLL1, NNT, FH, GPD1L, KRT1, MAFK, CCDC13, GNA14, HACL2, HNRNPF, PACRG, NONO, HBQ1, ALDH1B1, A2M, MAGT1, CFAP52, IMPDH2, EIF3L, CROCC, ME2, ACTA1, ALS2, MYL6B, ESD, PAFAH1B1, F13B, KCTD8, HNRNPA2B1, KRT2, PARP1, MTOR, AMOTL1, KRT8, MTARC2, KPNA4, ANXA1, MPP2, PACSIN2, CKMT1B, ATP5F1B, AP1G1, MAGOHB, HNRNPA1, DNAJB11, CD63, DBT, MYO6, HKDC1, DDOST, ERO1A, NDN, GIPC1, GANAB, EIF3H, DDX1, CD2AP, HNRNPA3, FABP3, ATP6V1H, MOSPD1, NDUFV1, NFIA, GART, LDHA, GNAT3, CTBP2, ARF5, KIF3B, DRC4, PGAM2, EIF4A1, CAPRIN1, BNC2, GLYCTK, CARS1, FLNB, ATP5MC1, GAS2L2, ACSF2, LRRFIP1, ACTR2, ACADS, IARS1, CAP2, DCAKD, NAGLU, KRT5, M6PR, DDX17, APPL1, ARRB1, KRT40, SAXO6, ODF2, GAPDH, GLO1, MTHFD1, FECH, CHTOP, IFT57, NT5E, CADM1, OPA1, AGRN, LDHB, CCT8, CEACAM1, PCBP3, CCT7, LIN7A, IMMT, CD5L, MTARC1, FGA, CTNNA2, EFHC2, AASS, AK8, DNAJB6, NLRC4, GNA11, ALDOB, LSM8, KRT7, MECR, CKB, ACO2, COPG1, MTDH, CCDC170, DNAH5, CIMAP1B, DNM3, MAPK15, ALDH1A3, GOLGB1, MAT2A, APOA1, KTN1, FBL, DYNC1H1, ARF6, KPNA3, DDB1, AURKB, GNB4, CPNE3, MYL9, GFPT1, MATR3, HMOX2, CAPS, HNRNPL, ATP6V1B2, GNAT1, CYFIP1, IFT81, AMY2B, CORO1B, GALK1, EIF5A2, ANXA11, EPHX2, HSP90AB1, JCHAIN, NDUFB11, CPT1A, P4HB, ARPC5L, GOT2, ATP1A1, LMAN1, EEF1B2, MYH10, DNAJA2, PFKM, DNAJB13, ATP4A, IFT52, DPYSL2, KRT18, CNP, LAP3, HBE1, GNAZ, ARCN1, ACE, HADH, AIFM1, ANXA2, KIF5B, ARPC1B, HNRNPH1, ALDH3A2, ALDH1A2, ILF3, CAMK2A, DHX9, CLEC16A, CHD4, HSPA4, KCNG3, DNAH1, NUCB1, DYNLRB1, LIMS1, FMO5, NAPB, MGST2, NDUFS1, FYN, PDHA1, ANXA4, AIG1, PFN2, DIAPH1, DYNC2H1, MYL1, ATP2B4, CFAP263, COL4A4, ERICH3, ATP6V1C1, DPYSL3, FKBP11, MAN2B1, MTMR9, CEP57L1, CSNK2A1, COMMD4, ACADM, APOB, ETFA, NIFK, GSS, BCAP31, GLG1, ERAP1, ANO7, ALDOC, CEP131, NSF, FCSK, NAXE, NELFB, LRBA, DCTN1, DHX15, AHCYL1, EIF2S3, HNRNPH3, HK1, HMGCL, PDIA3, CD55, HDGF, CKAP4, DLD, CFL2, FKBP4, MORC1, PCED1B, NUCKS1, CHCHD6, CLIC1, KRT36, MAOB, CNPY3, COL4A2, LPAR3, KRT20, EIF3D, KRT80, ADCY9, NME9, CORO1C, FN1, IFT38, CKMT2, CS, PDIA6, AUH, EIF2S1, BASP1, ENPP3, EMP1, CIBAR2, NSFL1C, CCDC22, KRT9, CCT2, CIAO1, GBE1, BHMT, LTF, PFN1, EIF4A2, CAT, PABPC1, HNRNPR, ACTR3B, GSTP1, CAMK2D, MYO1C, HSPA2, LMAN2, ERP44, LANCL1, AP2A1, CCDC6, GSTK1, ATP5PO, INPP5K, PCM1, APOO, COPS2, PABPC4, DNM2, CRYAB, CCT3, OS9, CFL1, PDIA4, AP1M2, KIFAP3, ILK, AP2S1, EEF1A2, LIPH, CNN3, CAPSL, FARP1, DNAH17, PDHB, ENO3, ACTN2, ADD2, ARL6IP5, COL14A1, ALCAM, H6PD, DSC2, ELAVL1, DNPEP, AHNAK, CAP1, CTSD, NUCLEOLIN, DES, GGT1, F2, CDH1, HSP90AA1, EHD3, DNAI2, COPS4, NPEPPS, ATP5F1A, NDUFS2, COPZ1, HDDC3, ALDH2, LAMA5, LMNB1, PGAM5, CWC25, HSPA4L, ASPM, DNAH9, A1BG, BCAP29, PEBP1, CEP128, ALDH7A1, KRT13, EFHC1, DDX39B, CAPN1, ACTR1B, HEXA, KIF5A, ITGA3, CD177, ATP1A4, ACTN4, ABCD3, MLF2, PGD, GDI2, HNRNPD, CECR2, ATG7, ATL3, KRT3, CLU, EPHX1, FLII, DSG2, ARHGDIA, CTSB, DYNC1I2, KRT84, INPP5J, DLST, CGN, EEF2, CA2, AP2A2, KRT24, NDUFA9, MLF1, LMNA, COPS7A, APOH, DHRS7, ATP5IF1, MECP2, KRT4, ITIH1, GNAT2, MAPK9, EPB41, CCDC181, LRIG1, HNRNPH2, KRT19, ATP6V1A, CAPN5, NDUFS7, PCBP1, ATP2A1, MELTF, ACTG2, OVGP1, HSD17B4, NIPSNAP2, NID1, DDX6, EIF4A3, FGG, AP2B1, GOSR2, CFAP53, MYBBP1A, KRT76, IFT74, PGAM1, BCLAF1, CKM, CAMK2G, ALDH5A1, NDUFA12, ANXA6, MYH14, ME3, LMNB2, PATE2, CASP10, FHL1, MPC2, ALDH9A1, CCDC40, PRXL2A, ACTG1, LRRC40, CLTCL1, CANX, IQCE, ECH1, DDX5, EBNA1BP2, MYEF2, HP1BP3, MED14, ERP29, KCTD18, HELZ2, ARAP2, CD59, NUMA1, KANK2, HNRNPAB, ACTR3, HSPG2, CDC42, HSD11B1, AHSG, BTBD16, LTA4H, CPPED1, HM13, BPHL, CMBL, CCDC88C, NUCB2, ACTN1, GDI1, LACTB, C5, HSD17B12, NAA10, CRYZ, COPE, NMRK1, APOE, ITGA6, HYOU1, GLOD4, GTF2I, ALYREF, LARS1, CLIC5, CCAR2, CCDC91, HEXB, CTNND1, MYL3, INSM1, CRIP2, CCT4, EPRS1, KRT35, FN3KRP, MYL6, HRAS, FABP5, IFT140, FARSB, GMPPB, DNAH12, HADHB, ARHGEF15, ANXA7, NRAS, HNRNPC, DNAJC3, LAMB1, MRTO4, HIBCH, ATP2B3, PDCD6, EZR, INO80, ABCE1, KRT77, CCT6B, CALR, HSD17B8, NME1, CSTF2T, ADNP2, GRID1, EFTUD2, CNPY2, AK1, CEP55, HNRNPM, ETHE1, CLIC4, ATP2B1, KRT6A, CARMIL1, PCBP2, DYNLRB2, DGKE, ANXA3, AMOTL2, APEX1, HADHA, ENKUR, EPCAM, JAKMIP1, GPT2, EFHD2, HDAC1, GET3, COL1A1, ESCO2, ARF1, CCAR1, DPP7, ARF4, ALDH1L2, NCS1, GNG12, NCCRP1, NDUFS8, CAPZB, COPG2, KRT33B, P4HA1, IQGAP2, COL18A1, MVP, MCCC2, CAV3, CIB1, MAP9, ITGB4, DSP, ATP5MC2, ARPC2, HEBP1, ACTR10, ACACB, AGO2, MFGE8, GNAS, HNRNPUL2, ATP6V1D, ALDH3B1, CISD1, EHD2, AGO4, OXSR1, ASAH1, CCDC39, NCKAP1, EIF2B5, PCCA, NDUFB5, ATP1B1, GLIPR2, CALD1, C1QC, ATP6V1B1, LAMC1, DNM1, HSPB1, NIBAN2, KCTD12, ETFB, MAP3K3, CSTF2, BNC1, FARSA, DSEL, MYLK, CPD, LIMA1, MESD, ATP5MC3, DCXR, NOLC1, PDIA5, HSPA9, ALDOA, FGB, CASK, PFKL, CLINT1, CPSF7, ALDH1L1, MYO1D, DNAH6, ATP1A3, DDX3X, DSG1, GCDH, ALDH6A1, GC, KRT72, AQP5, HSPD1, PARK7, COPB1, ACO1, FERMT2, DCN, ACTA2, EEF1G, HDAC2, POGLUT3

Column: 40104_2022_811_MOESM3_ESM.xlsx-Oviduct_EVs-Unnamed_3
Genes (1071): DRC5, ST13, DIAPH2, DNAL1, HYCC1, CYP20A1, MACF1, GNA13, COL14A1, KIDINS220, DNAJC7, VAV1, CKB, RPTOR, ATP6V1H, IKBKG, PGM2, CAVIN1, COL17A1, VNN2, IPO11, PRRC1, TM9SF2, ACOT7, CALCOCO1, ERP44, LTN1, SULT1A2, PRKCI, CUL4B, KIF19, MTHFD1, PCBP1, UQCRC1, HNRNPA2B1, CCM2, TRIM25, NADSYN1, PIK3C3, WDR1, FBXL18, ATP6V1B1, CLIP1, RPS5, ANKFY1, AK7, TBC1D23, APIP, CSK, ARFIP2, EPPK1, SMC4, COG2, CDC50B, ZMYND10, CYB5R3, TUFM, FLNA, FARP1, GNE, HDHD2, ALDH3B1, POR, GNPDA1, TTC7B, ACTB, RIBC2, EIF5, RAB13, PRKAB1, ARHGEF12, AK1, TFCP2, SMYD2, TXNDC5, UTRN, ELAPOR1, GOLPH3L, CALML5, PDE4DIP, PATJ, CDC37, TAOK3, CDHR3, UGDH, KATNB1, VDAC2, ARHGEF7, DCLK1, UPF2, LMAN2, CDC23, AKAP9, EFR3A, HOOK1, FGR, AP2B1, NCAPD2, TBC1D1, FERRY3, CRB2, FN1, WDR7, DNAH10, ADSS2, TACC2, SLC6A8, DNAJA1, NDUFS1, TEKT4, C3, CHMP5, NCKAP1, GLG1, PHKB, LANCL2, DCTN2, TRAF2, USP9X, DDB1, CDH13, NOMO1, VARS1, POC5, DNAH2, ABR, STXBP2, VAT1, RIT1, BBS5, TPPP3, SPAG1, PTPN11, SCAMP3, ANXA11, NEK9, GNAI1, STK39, TES, TECR, UGT2B15, FMNL2, HEATR5B, OSBP, VPS39, HIF1AN, EIF3J, AMY2B, EPS8, PSMC4, DNAI4, PREP, AIMP1, STOM, FRYL, LRATD1, ACSL3, PSMD1, ARFGEF1, CHMP6, LDHB, DARS1, AP1M1, CD2AP, PLEC, NEDD4L, BBS4, ELMO1, THBS3, IFT81, MAGT1, RPL13A, HUWE1, DOCK1, TRIO, TRIP12, NAP1L1, KIF3B, TOMM70, GMPPB, TBC1D5, DAPK2, SEC24D, SNX9, IFT74, PSMD4, KPNB1, STK16, ARHGAP35, PAK4, NDRG2, PPP6R3, PCM1, PYGL, ANKRD28, RAB3GAP1, TAOK1, GOLGB1, ENAH, RAB5A, PSMD12, PI4KA, PLCB3, TPI1, VAMP4, CFAP251, AP2A2, PSMA1, SEPTIN5, FNDC3A, VPS29, PIK3R4, CCDC13, SMC2, NLN, TBCK, MAN2C1, CHMP4B, ADAM10, ARMC8, HDLBP, SPTAN1, OTUB1, PSMB5, HECTD1, RPS3A, WDR20, GAPDH, YIF1A, PTPRS, EEF1A1, DNAJA4, TRIOBP, PLCD1, ATP2B1, SMG1, RAD50, MYLK, PSME4, RUFY3, SPATS2L, ERC1, TM9SF3, FERMT2, C2CD5, PPP2CA, CAD, DHX30, CCDC180, ATP6V0D1, MYO6, SRP72, GUK1, ARMH3, PSME2, PARD6B, DSP, SRPK1, ZW10, LARP1, VDAC3, VCAN, VPS35L, RAB2A, AP3B1, ARL8B, AGO2, RPS27A, SLC8A2, STXBP1, SH3KBP1, MVP, PSMD6, PTPN13, CNOT1, KIF21A, CAV1, RAB1B, RUVBL2, LRRC59, RNF213, LRBA, NUMB, SEH1L, USP19, FCSK, TXLNA, EIF2B2, RSU1, XPR1, RAB27B, TPP2, ATP11B, NUDCD1, NAPA, CTDSP1, RRAS, FASN, VDAC1, UBR1, TSLIG3A, RAB22A, SH3BGRL2, BBS9, MYO5C, SMC3, COG1, SPRR1B, GLUD1, TSG101, MKLN1, JAGN1, SCFD1, IMPA1, NFKB2, CTNND1, SEC24B, PYCR3, MYO1D, RPL27A, PSME1, PRMT5, FTH1, TLN2, UNC13D, PLXNB2, PKHD1L1, PIK3CA, ARHGEF5, MAP2K1, ARHGEF26, TTC5, WDR91, THSD4, PXK, ERICH3, EIF3A, HSPA14, PLAA, GSPT1, UPRT, CAVIN2, CARMIL1, PHKA1, TGM3, NFKB1, SNX5, RAP1GAP, AP2S1, TKT, DYNC2H1, CPT1C, GBF1, TTC21A, VPS13C, CCT8, PKN1, PSMC5, EXOC4, TRAPPC4, C4B, SKIC8, STAT3, AP3D1, KIF5B, HACD3, GYS1, OGDH, AK9, RPL6, PRKD1, EIF4G3, ATP5F1B, GOLGA4, LLGL2, DIAPH1, ALDH9A1, MPG, CHORDC1, IGBP1, TMED3, RAB34, EHD1, EXOC6, MARCKS, CDC42BPA, PABPC4, PRKD2, SEL1L, CAND1, ARHGEF11, VCPIP1, IQSEC2, SLC30A6, MATN2, BABAM2, DIP2B, ALPL, EPRS1, GPCPD1, GNAS, FARSA, EIF3H, STT3B, KCTD21, AP1M2, PNP, KIF27, DOCK9, PIGR, ATP2B2, AHNAK, WASHC4, LAMB3, CDC42BPB, UFSP2, ATL2, VCP, PSMB1, COPG1, SEPTIN6, DOCK6, STX2, RUVBL1, HNRNPA3, GCC2, TUBGCP3, SLC44A1, DNAH9, ITSN2, SBDS, CFAP57, DCAF11, TBC1D4, TSPAN6, MAP2K3, DNAH5, FAM120A, DLEC1, SEPTIN11, VPS52, CCNY, LAMC1, DNAJB6, ODAD4, RELA, STRADA, PTK7, GOLGA3, IMPDH2, DNAH11, MATN1, MYH9, PRKACB, ARHGAP17, PDIA3, ROCK1, ECPAS, UCHL5, MTOR, CFTR, DHX9, LGALS3, CFAP157, MYO18A, IQGAP1, ADD3, PDIA4, PARK7, IKBKB, GART, PPP2R5D, CCDC91, PDZK1, L3HYPDH, GUCY1B1, RAB2B, CUL2, ARPC1B, TRAPPC8, CAB39, TGM2, CKAP4, EPB41L4A, FBXL20, MAPRE1, ZFYVE16, IFT52, NF1, ATP8B1, SMC1A, RPL28, DPCD, SDCBP, TUBG1, SIGMAR1, EMC1, FAM107B, CFL1, COL15A1, KPRP, MPDZ, PPIA, CCT4, HTATIP2, LPP, CYRIB, FSD1L, GBE1, PSAT1, CC2D2A, SYNE2, TSN, TENM4, ABI2, VPS16, SLC30A5, TRAPPC11, KNTC1, STOML3, ROGDI, ADAM9, IGF2R, EEF2, TM9SF1, FARSB, SPCS3, NRBP1, GNB4, DYNC1LI2, CKAP5, PRKAR2A, GALNT4, EPS15L1, DRG1, NANS, MYO5B, ANKRD42, LIN7C, TMEM87A, LAMB2, VAMP3, APPL2, RPL7, XPO1, EHD2, UBLCP1, VPS4A, FKBP4, ZSWIM8, DNAAF1, IQGAP2, ALG2, TNPO1, SLC5A1, COL12A1, EIF3C, GNAQ, DOCK7, AKTIP, HECTD4, MYO1C, OGT, ARF5, CLIC1, TBK1, AP1S1, DNAAF10, PPP1R12A, DNAJB11, PRDX4, XPO5, MIB1, STK36, RAB23, ZMPSTE24, MVB12B, MAPK14, VPS33B, RPL14, ANAPC4, YTHDC2, DLST, SEC24C, NAALADL2, CCT6A, PSMD8, AP2M1, ASCC3, AIFM1, RPS6KA1, ALDOA, COL1A2, PITPNA, FBXO3, PSMB7, IFT46, MELTF, MOB1A, COPG2, RANBP10, CFAP210, CYTH2, SERBP1, HSPG2, ATL3, PPP1R21, ANKRD44, UFL1, BBS7, STXBP3, PKP1, ARL3, DNAAF11, KIF3A, ATP2A2, ATP6V0A1, PDCD6IP, VCL, EIF3L, ACSL4, ITGB1BP1, PACSIN3, RPL18A, MIA3, EPB41L4B, EVPL, CD109, MYO5A, SBSN, MDH1, RIPOR2, GSS, PTK2B, YBX1, AP1B1, EIF2B5, LRATD2, SERINC1, TWF1, FAF2, SCIN, CCT7, TLN1, ALS2, DYNC1H1, PLD1, EXOC1, TMED9, NCAPG, DGKZ, VPS36, CAPNS1, HSPD1, CFAP58, YWHAQ, EIF2S2, AKR1A1, IPO9, TFG, UAP1, AIMP2, ANXA4, COG3, DSG1, TTC8, SHANK2, TBL1XR1, RICTOR, PSMD11, ANXA2, CUL5, TOM1, NECAP2, EEPD1, CACYBP, PLS3, CASP14, RASA3, RPL18, USP15, SH3BP4, EMC3, ARHGEF10L, ACO1, ARHGAP5, TM9SF4, PPP4R1, MYO1B, AGR2, EML4, LTA4H, DLGAP4, KLC1, ARL6, RTCB, COPS4, FLNB, DNAI2, CELF1, KIF13B, MLEC, PCSK5, CDC50A, ANXA7, ERGIC1, TRAF6, COPA, TBC1D8B, GIPC1, SEC23IP, IFT56, KEAP1, INPP5A, NPC1L1, WASHC5, ATIC, PRKCD, BLMH, EXOC6B, GSTM4, TOMM40, BZW2, YWHAZ, RNPEP, CUL3, ANGPTL2, RAB8A, CAPZA2, CAPSL, COG8, NBEA, HSP90AA1, ANAPC1, UBA6, DLG3, AAK1, ZZEF1, CDC42BPG, TTLL12, GLT8D1, LMAN1, SNX6, EHD4, DNAJC10, NEK10, ODAD2, BAX, RDX, RPL36, PICK1, CAPG, IL1RAP, DDX19A, BLTP3B, XPO7, CSDE1, PDCD4, HOOK2, PSMD13, GCN1, SNX1, MAGED2, DNAH3, P4HB, VPS41, MAPKAP1, CRBN, ACTN4, RTCA, MEMO1, CYP51A1, COMMD4, PSMD2, TARBP1, MAP2K2, ADH5, DSTN, CFAP69, CNOT7, NMT1, NNT, EIF5B, UPF1, ANXA1, PRKAG1, HYDIN, DNAJC2, WDR35, ERLEC1, RSPH3, GNPDA2, AP2A1, SRGAP2, MCC, RBM47, RMND5A, P4HA1, FLOT1, SKIC2, PREB, ATG2B, PRKACG, RANBP9, NPEPPS, COMT, ZNFX1, ARIH2, GNPNAT1, RPS6KA3, SEC63, CAPN2, CSNK2A2, HLA-B, CNOT3, DRG2, TWF2, TMED10, SKIC3, PPA1, USP47, BIRC6, UBR4, PSMB6, SAR1A, OSBPL3, EPB41L3, TMEM43, EML3, FAM3C, SH3PXD2B, CFAP70, GMPPA, FKBP11, CLIC4, AMPD3, EIF4G1, NGLY1, ARAF, TNPO3, XPNPEP1, DNAJC13, SEPTIN9, DNAH7, TTC21B, HTT, HSPA5, SPEF1, DNAI3, UBE3B, NDUFV1, UBE2Z, RABGAP1, TBC1D10A, TRIP11, SND1, GIT1, GPD2, MAP1B, LRRC71, DRC1, ADRM1, BAIAP2L1, KTN1, MYH14, DSC1, IPO5, GSN, ATP6V1D, ANKHD1, PHB2, EPB41L2, EEA1, HSPA4L, MMS19, TJP2, ERGIC3, NUP93, MYH10, STK10, STRIP1, COTL1, ROCK2, PWP1, CYFIP1, PTEN, EFCAB7, WDR11, RPAP3, CADPS2, IFIT5, CCT3, FRY, OSBPL9, GPC4, SPTBN1, RAB18, DOP1B, COPS3, PSMC2, TMED5, AARSD1, SBF1, USP24, CC2D1B, DNAH12, GNG12, CEP112, TEKT1, EIF3K, RAB21, BASP1, MSN, LHPP, COPE, PARVA, KIF15, ELP3, PPP1R9B, SERPINH1, KARS1, GEMIN5, SSR4, EFR3B, CLPTM1L, EIF4G2, UBA1, AKAP13, PRKD3, CLTC, RAI14, PGR, DNAH1, SRC, TGFBRAP1, SCAMP2, ABI1, CLINT1, KRIT1, MVB12A, ARFGEF2, GRIPAP1, HSPA4, APOB, SEC31A, TCP1, PTPA, PPL, CFAP52, NUCLEOLIN, PALS1, DNAH6, STUB1, MIOS, TBCD, GALNT12, DPM1, EIF3G, TUBB, APMAP, AGO1, S100A9, EIF2B3, HSPA8, SORT1, XRCC5, GMPR2, RPL21, MAPK3, ASNS, CCDC186, HERC1, IFT80, RALGAPB, CPXM2, LRSAM1, IARS1, RABEP1, ANXA5, DCTN1, SPRYD7, MYCBP2, ANO6, TRAPPC1, PIK3AP1, GALNT3, GPD1L, COPS5, ACOT11, EIF3F, SEPTIN8, PA2G4, GALNT7, BBS1, BROX, OLFM3, TMED1, FERMT1, ABCF1, DMBT1, IPO4, RO60, HSPH1, AP1G2, ANXA6, GPRC5B, MON2, ARMC3, RNF31, SYNE1, MAN1A2, GOLPH3, NCEH1, YWHAB, GLIPR2, GDI1, GALNT2, UBE3C, SLC15A2, VPS26C, RAP2C, CNOT2, EEF1E1, COPB1, STXBP5, B9D1, HERC2, GNAI2, MYL12A, RAB11B, MAPK8IP3, RUFY1, BAG6, CSNK1G3, S100A10, RPL9, TSC2, PCCB, PIP4K2C, WARS1, SEPTIN7, MYO9B, ALDOC, ESYT1, DHRS11, CEMIP, NBEAL1, EDC4, ALDH1A2, GRK3, STAT1, ANAPC5, UMPS, FIBP, CNOT6L, FER, TSC1, ASPH, DPP8, MYOF, GULP1, SBF2, VPS4B, CCT5, COPS7A, TRIM29, PTPN6, SMAD4, PACSIN2, RPL3, CLIC5

Column: 40104_2022_811_MOESM4_ESM.xlsx-Pre-ov_isthmus-Unnamed_2
Caption: Figure **4**  Additional file 4: Table S4. List of sperm-interacting proteins quantified in the pre-ovulatory and post-ovulatoryampulla and isthmus with normalized quantitative values and fold-change ratios betweentreated and control sperm
Genes (186): PPIA, FKBP4, AARS1, PDLIM4, BCAS1, MAP1B, MYH9, PDCD4, RPAP3, COPB2, MARCKS, HSP90B1, PDIA6, EPHX2, SEPTIN8, TLN1, EEF1A1, DYNLRB1, RPS24, RPS18, SNX2, UBA1, PDIA4, TPM1, EIF2S2, SNX5, OVGP1, EIF5B, EPB41L3, EIF4G1, HYOU1, ANXA8, AHNAK, EIF3G, NAP1L4, PABPC4, CARMIL1, CD109, TWF1, AHNAK2, ABCF1, LASP1, TPM3, RCN2, RPS8, RPL17, RPL3, SUGT1, AIMP1, PDXDC1, TFG, RAB5B, CACYBP, STRN3, DIAPH1, CFL1, CAPS, PDIA3, EZR, ALDH1A1, TUBA8, LARP1, RANBP1, DPYSL3, ARFGAP3, VPS13C, RUVBL1, CKB, YBX3, RPL9, CDC42BPB, RCN1, CHMP5, EEA1, MYH10, KIF5B, LRBA, EIF1AX, RPSA, NUCLEOLIN, IFT74, TXN, FKBP5, FUS, RPL31, PRRC2C, CDC42, DARS1, SPTAN1, RPL18, SERBP1, NUDC, SPAG1, LRRFIP1, MAP4, CIRBP, PSME1, SEPTIN9, PDLIM5, TES, GAPDH, HSPA5, HNRNPK, KRT7, DNAJC3, PYGL, LAD1, USO1, CTTN, KIF13B, KRT8, RUVBL2, HSPA4, RPS17, RAB1A, CNDP2, MYL6, CLINT1, RPS20, ADIRF, EPRS1, HSPA8, FLNA, PABPC1, STIP1, CAPZA1, RPS10, OSCP1, YBX1, PDAP1, NHERF1, MAP1A, RRBP1, SLK, PDCD6IP, MARCKSL1, PDLIM1, PAK2, RPS5, ANXA2, PPID, NUFIP2, BASP1, RPL7A, BIN1, TPD52, COPG1, DYNC1I2, G3BP1, DBNL, RPS3A, HSP90AB1, KRT19, RPL5, CNOT12, RPL4, MAGED2, WNK1, FLII, TPPP3, SCAMP3, TPD52L2, EIF3A, MAP2, PRDX6, RPS3, EPB41L2, RAN, PHGDH, DYNC1H1, KRT18, HDLBP, WASF2, ALDH3A2, TKT, RPL6, MYH11, HSPB1, YARS1, RPLP2, RPS7, EEF2, SPAG9, SEPTIN2, CD2AP, MTHFD1

Column: 40104_2022_811_MOESM4_ESM.xlsx-Post-ov_isthmus-Unnamed_2
Genes (127): HDGF, LASP1, FKBP5, FARSA, PDXK, EIF2S2, ANXA8, MSN, KIF5B, EIF1AX, RPLP2, CKAP4, DPYSL3, YBX1, RPS24, KRT7, SEPTIN2, RANBP1, RUVBL1, HSPA5, EEF2, CFL1, AIMP1, CDC42BPB, RPL31, HSPB1, CARMIL1, RAN, USO1, TFG, CKB, RPL18, LRRFIP1, TPM3, FKBP4, MAP4, ALDH3A2, MTHFD1, MYH10, RRBP1, DYNC1LI2, RPS25, MYL9, NAP1L4, AHNAK, ACTG1, EPB41L3, PDLIM1, YARS1, NUDC, EEF1A1, RPL10, RPLP0, OSCP1, RPL4, PABPC4, CLINT1, TPD52, TPPP3, OVGP1, RPAP3, BASP1, DYNC1I2, G3BP1, UBQLN1, KIF13B, ADIRF, CHMP5, RPS3, TPM4, RCN1, BCAS1, CTTN, RPSA, NHERF1, CAPZA1, SCIN, RPL6, RPS3A, PFKL, PAK2, PHGDH, PDIA3, UBE2N, BIN1, CD109, HSP90B1, RPL5, RPS17, CAPS, MAP1A, EIF3G, RPL7A, NUCLEOLIN, ABCF1, KRT8, YBX3, RPL26, MYH14, RPS18, EZR, RPL9, MARCKSL1, MYH9, SERPINH1, PSME1, SNX5, RPL17, PPID, ACTB, KRT19, MYL6, HSP90AB1, DIAPH1, RPS10, DYNLRB1, KRT18, RPS4X, HNRNPK, SUGT1, TMOD3, ARFIP1, MYH11, RPS7, RUVBL2, ARFGAP3, RPS8

Column: 40104_2022_811_MOESM4_ESM.xlsx-Pre-ov_ampulla-Unnamed_2
Genes (157): CARMIL1, NAP1L4, ANXA1, GSN, FARSA, TPD52, SUGT1, KRT7, MAP2, EEF1A1, EIF3G, HSPA8, RUVBL1, EPRS1, YBX3, MYH11, ANXA5, NUCLEOLIN, ACTB, G3BP1, RPS8, CTNNA1, RPS4X, MYL6, BASP1, EIF3I, ENPP3, STMN1, RPLP0, CFL1, GAPDH, PRDX1, CTTN, CAPS, RPSA, SEPTIN2, RPS3, YARS1, MARCKSL1, MYO6, EIF1AX, CAPZA1, ANXA4, MAP4, ANXA2, PDCD6IP, PABPC1, RPS18, ARFIP1, RPL26, MYH9, ACTBL2, RPL27, RPS20, TPM3, NT5E, AIMP1, TFG, FLNA, LRRFIP1, MYH10, CLIC1, RPLP2, DIAPH1, AHNAK, USO1, EPHX2, SNX5, MTHFD1, ABCF1, ACTG1, TXN, OVGP1, CAPRIN1, DARS1, AHNAK2, RUVBL2, SERBP1, PPP2R2A, EEF2, KRT19, SCIN, RPS25, RPS7, CLINT1, CNDP2, RAB1A, RPL5, RPL6, TMOD3, MARCKS, HSP90B1, SEPTIN8, UBE2N, EPB41, RPAP3, KIF13B, PTMA, BCAS1, RPS24, PABPC4, OSCP1, ALDH3A2, SPAG1, RPL17, RPS3A, CIRBP, PPID, MYH14, TPPP3, NUDC, YBX1, PDLIM1, GPX1, HSP90AB1, DBNL, RPL18, PLIN3, RPL3, STOM, LASP1, VPS13C, PHGDH, DPYSL3, RPL7A, PDAP1, PPIA, YWHAQ, TPD52L2, DYNC1H1, EFHD2, TPM4, ANXA8, TPM1, RPL13, PSME1, DCTN2, RPL4, MYO1C, PAK2, LRBA, EIF2S2, DYNLRB1, MSN, RANBP1, PDIA3, FLII, PDIA4, MYL9, HNRNPK, KIF5B, FKBP4, LARP1, CD109, EZR, NHERF1, RPL9

Column: 40104_2022_811_MOESM4_ESM.xlsx-Post-ov_ampulla-Unnamed_2
Genes (112): EIF4A1, HSPA5, CAPS, BASP1, TPM4, SNX2, RPS20, ACTB, ENPP3, IFT74, TMOD3, RPL3, DCTN2, RPS8, EEF1A1, MAP4, NUDC, HNRNPK, NAP1L4, UBA1, FARSA, CTTN, AHNAK, SUGT1, LRRFIP1, EPRS1, RPS3A, RPL28, SEPTIN9, MYO6, RPS17, YBX1, TPM1, MTHFD1, KIF5B, BIN1, CNDP2, RUVBL2, VPS13C, DYNC1H1, DYNC1I2, HSPB1, LASP1, A1BG, GAPDH, EEF2, HSP90AB1, PDLIM1, PAK2, ARFGAP3, RRBP1, RCN2, MAP1A, TLN1, NHERF1, MYH9, AHNAK2, FLNB, BCAS1, PHGDH, FLNA, LRBA, SEPTIN2, CKAP4, TPPP3, OVGP1, DARS1, RUVBL1, RPL9, ANXA2, EZR, KRT7, TUBA4A, PDIA4, ANXA5, MYO18A, MYH10, RPLP2, FKBP4, RPL6, DPYSL3, ACTG1, RPAP3, ANXA4, MYL6, DCTN1, CD109, MYL9, ANXA8, KIF13B, HSP90B1, FLNC, TFG, EPHX2, KRT8, RPS3, HYOU1, CTNNA1, EEA1, RANBP1, USO1, MARCKSL1, RPS18, MYO1C, MYH14, KRT19, KRT18, OSCP1, COL14A1, CLINT1, TPM3, GSN

Column: 40104_2022_Article_811.nxml--Unnamed_1
Caption: total of 2333 proteins were identified in sperm treated with OF, of which 245 (**1**)  Top 25 most abundant sperm-interacting proteins (SIPs) identified in the oviduct fluid (OF) derived from the ampulla and isthmus just before (Pre-ov) and after (Post-ov) ovulationGene symbolMYH9MYH14AHNAKHSPA5TPPP3MYH10HSPB1MYL6OVGP1HSPA8TMOD3PDIA3KRT8ACTBACTG1HSP90B1HYOU1EEF1A1TPM3BASP1ANXA1SLC9A3R1PDIA4ANXA2RPS3A
Genes (25): BASP1, MYH14, PDIA3, MYH10, EEF1A1, OVGP1, TPM3, HSP90B1, ACTB, HSPA8, HYOU1, NHERF1, AHNAK, HSPB1, TPPP3, MYH9, KRT8, TMOD3, RPS3A, ACTG1, PDIA4, ANXA1, MYL6, HSPA5, ANXA2
